Source: Rummagene, which extracts columns of genes from supplementary tables. Genes are given as human symbols even where the study used another organism, and not in the table's order.

Genes (9): CSMD1, CTNNB1, FCGBP, KPRP, LAMA1, LRP1B, RB1, TSC2, ZFPM2
Column: 12672_2024_924_MOESM2_ESM.pdf-2-TP53; 12672_2024_924_MOESM2_ESM.pdf-2-TP53_1

Paper: PMC10928056
